Paper: PMC7862459
Source: Rummagene, which extracts columns of genes from supplementary tables. Genes are given as human symbols even where the study used another organism, and not in the table's order.

Column: 41598_2021_82712_MOESM3_ESM.docx-1-Gene
Caption: boys and 549 girls. Main characteristics of study participants are shown in Supplementary Table **1**  Supplementary Information 3
Genes (50): PTPN1, CETP, USF1, PRLHR, NR1H2, GHRL, PLTP, LPA, NR3C1, CD36, THRA, NNMT, ANGPTL4, NUCB2, PYY, PLAGL1, FTO, NPY, ADIPOQ, ADIPOR1, PPARG, UCP3, ADIPOR2, BDNF, TFR2, NOS2, PCSK9, PPARGC1A, IGF1, ANKK1, LIPC, DRD2, C3, CNTFR, POMC, IGF2, AMPD1, MTHFR, HFE, IL6, CNTF, PIK3CB, LCAT, POLD1, UCP1, RETN, ABCA1, IL10, FASN, COL1A1

Column: 41598_2021_Article_82712.nxml--Nearest_gene
Caption: Initially, **1**  Main characteristics of the 21 single nucleotide polymorphisms (SNPs) included in the genetic risk scoreAMPD1PPARGNR3C1LPAIL-6CD36CNTFRCNTFDRD2IGF1FTOCETPNOS2ATHRAFASNANGPTL4LXRβPTPN1
Genes (17): IGF1, DRD2, CNTF, CD36, IL6, LPA, CNTFR, NR3C1, ANGPTL4, AMPD1, PPARG, CETP, NOS2, THRA, FTO, FASN, PTPN1
